Paper: PMC2820605
Gene lists read by software from the paper's tables and supplementary files (Rummagene). Names were converted to human gene symbols, whatever the organism studied; row order is not kept.

Column: v1.xml-TABLE_1-HUMAN_GENE_DISEASE
Genes (9): MAP1B ACHE SLC1A3 ACSBG2 PANK1 ETNK1 DNAJC5B COX6A1 FDXR
